Paper: PMC5847541
Gene lists read by software from the paper's tables and supplementary files (Rummagene). Names were converted to human gene symbols, whatever the organism studied; row order is not kept.

Column: 41467_2018_3484_MOESM4_ESM.xlsx-Sheet1-Unnamed_1
Caption: members of the COP9 signalosome (e.g., COPS2 and COPS3) and the CRLCSA complex (e.g., DDB**1**)  Supplementary Data 1
Genes (808): LYAR, SPATS2, PKM, KIF2A, SMARCA5, SRP19, KPNA2, SLAIN2, CENPQ, ARGLU1, RRP1B, NMD3, COPS2, FBL, RALY, RPL8, CCT4, DDX50, SURF2, NOLC1, MRPL47, PLRG1, GAPDH, TRIP12, HS2ST1, RPS16, NPM1, IQGAP1, SMARCA4, RSBN1, APOBEC3C, CDC37, EIF4A2, SNRNP70, COPS3, PBRM1, HNRNPL, TOP2A, HMG20A, PARP2, SDC4, PRPF6, RFC5, POP1, SDAD1, RPL36AL, RUVBL2, NXF1, OASL, RPS15, PUM3, SCAF11, RPS4X, EDF1, EXOSC9, USP16, UHRF1, CLNS1A, DDOST, ZC3H7A, SNRPF, ZNF512, EIF3F, RPS3A, MRPS18B, HADHA, APTX, RSL1D1, NOL9, PRPF31, CHLSN, EBNA1BP2, PGAM5, RPS18, ERCC6, ERCC8, ANKRD17, HSP90AB1, TJP1, RPL13, KRI1, RPL26L1, SQSTM1, CKAP2L, MAP1B, RPS7, EIF2B2, AHNAK, SPTY2D1, MAP7D3, EXOSC3, LUC7L3, DDX6, DDB1, SON, RACK1, PCBP1, DIMT1, HNRNPR, SKP1, EIF4G1, RBBP4, RPL28, TOP3B, TJP2, GNL2, XRCC5, HNRNPA3, CHD3, DDX27, SRPK1, DDX5, NUCLEOLIN, EEF1B2, RPL4, SBDS, RPL7, LIG3, MRPS22, EIF3M, RPL22, RPL35, IPO5, DEK, CNOT12, EIF3D, ABCF1, U2AF2, LSG1, KIF2C, EIF4A3, MECP2, EIF2B5, MEPCE, RPL35A, TDRD3, TSR1, SNRPD3, DDX21, RPL7A, NDUFA9, HSPA1A, UTP18, CCDC137, ALYREF, DDX60, IARS1, ARL6IP4, CDK9, EIF4G2, BCCIP, DDX17, YBX3, WDR5, RPS12, ZNF451, SRPK2, ASCC2, FYTTD1, ACACA, DNAJC10, GNL3, RPP40, KARS1, RPL36, RPS27, MDN1, USP10, RPS11, BCAS2, SKIC3, GNL3L, MOV10, MAP3K20, MRPS9, ZNF593, BAZ2A, NSA2, HP1BP3, MRPS26, YME1L1, TWNK, NMT1, ABCE1, EXOSC2, CENPU, LAS1L, GTF2H1, EIF3E, HERC5, PHF6, TFB1M, SRP54, EEF2, FMR1, PNN, COPS8, STAU1, EIF5, RCL1, DDX49, SYNCRIP, SLC25A3, WARS1, RPS24, DSP, TRIM56, SCAF4, EIF2B4, TMA16, BORCS6, RPL26, RIOX1, BYSL, HNRNPM, IGF2BP3, EIF4A1, ZNF598, NRP1, FXR2, GTPBP1, NACA, MLLT1, RPL21, CBX1, XRCC6, DNAJC21, PA2G4, PPAN, MYL6, EIF2S2, DDX1, CAV1, PUF60, SSRP1, ZCCHC17, BAG2, RPS13, HNRNPF, AFF4, RPL15, CCNT1, SLC25A11, DDX31, NAA15, EEF1G, DDX28, NUFIP2, DNASE2B, XRN1, ZKSCAN8, MRPS16, EMD, CMAS, MRPL48, HADHB, WDR12, PELP1, NEMF, POLR2A, DDX41, MRPL11, HNRNPA2B1, RPL18A, RSF1, ECT2, RFC1, PRKDC, PRPF8, ZC3H7B, ERCC3, MRPS34, EDRF1, STK38, XRN2, RPS9, SPTAN1, SRRM1, PELO, SRFBP1, CENPB, RBMX2, HSPA5, MTHFD1, ERH, AIMP2, SNRPA1, RRP12, IQGAP3, RPS25, IFI16, EIF4B, FAM120A, ZNF622, CNOT9, POLRMT, FAM133B, SCN7A, RUVBL1, TSLIG3A, LGALS1, HNRNPU, CCDC47, RPS27L, SRSF9, RPL13A, MTDH, MAP7D1, SRP68, WDR74, TRA2B, MEST, RBBP7, DDRGK1, RTRAF, GTF2H4, RBM14, COPS7B, EXOSC7, DDX24, MVP, DDX10, COL1A1, PARP1, ELOA, EIF5B, NOP58, LARP4B, NUSAP1, RSBN1L, UBAP2, LARS1, RBM19, FLNA, IWS1, NSUN4, H1-4, CAPZB, SNRPB2, PRPF19, DDX52, RPL27, RPS6, PES1, SSBP1, MRM1, DNAI7, CNOT10, MRPS23, EIF3A, EIF3G, DDX18, RMP64, CMSS1, RPL29, LTV1, DNAJC13, EEFSEC, GTPBP4, EXOSC6, DDX47, RFC4, PFDN2, MRPL15, SDC1, COPS7A, TRMT10C, PDCD6IP, CAPZA1, TSPYL1, ACTL6A, IGHMBP2, RPS8, ILF3, DUSP12, BAZ1B, NIFK, COPS6, CKAP5, DDA1, DHX29, FBXL6, RBM28, LMNA, GLYR1, RPS2, IGF2BP2, HABP4, RPL27A, H1-10, TRMT112, BRIX1, DNAJB11, ZC3H15, RPL34, NOP2, HDAC1, RPL36A, RPS5, NOP16, NOM1, SUN2, RTCB, ASPH, HSP90AA1, KIF20A, GRWD1, DHX15, EXOSC8, KIF22, NOL12, PCBP2, PRR11, AURKA, SURF6, YTHDC2, PDCD4, UVSSA, SFPQ, H2AX, MKI67, MYBBP1A, FAM111A, NAT10, EIF6, RPS4Y1, RPL5, BMS1, FHL2, COIL, USP39, EXOSC10, CFL1, MRPL41, FN1, SRP14, PDAP1, RPL37, EIF2B3, PRMT5, CKAP4, SRSF7, CCDC191, EME1, RIOK1, SF3B3, BAG1, CSNK2A2, ZCCHC3, GCC2, SSR4, SKIC2, KRR1, PRKRA, SPINDOC, CCT7, TAF8, RPL31, MARK2, LARP7, NOB1, ASCC1, SRPRA, INO80B, SMC1A, PDCD2, SRBD1, UPF1, HDAC2, RPS20, SENP3, TEX10, PRPF3, PRPSAP2, DNAJB6, NSUN5, NOP10, CDK13, ERI1, ZFR, TCF20, ZFP91, WDR18, HIVEP3, EIF3I, GAR1, MRM3, PRRC2C, RPL12, RBM42, ARHGEF2, RPS23, REXO4, HSPA8, DHX57, TAF2, RPL23A, GTPBP10, TLN1, CCT5, KTN1, SSR1, SEC61B, FLNC, TTLL11, CNOT3, HDGFL2, NVL, PHF2, BCLAF1, SUPT16H, PHF14, TRIM26, LUZP1, IMP4, CTCF, VBP1, KEAP1, SPATS2L, SCAF8, SNRPD1, G3BP1, CCT3, EIF2B1, PNO1, TP53, MATR3, HDLBP, CORO1C, COPS4, RPS14, MTPAP, DIDO1, SNRNP200, HSPA9, LACTB, BLM, CNOT2, SUZ12, SRSF5, KIFC1, DHX37, ASCC3, IL12RB2, VIM, TAF4, TXLNA, SRP9, SART1, ASPM, LUC7L, SMG6, KIF18A, RPL38, CDC42BPA, RPL7L1, PIP5K1A, SNU13, SPIN1, DNAJA2, PFDN5, RPS28, PRRC2B, TOP2B, GTF3C1, NOP9, WDR77, SRP72, YBX1, AIMP1, DECR1, HSPBP1, KAT7, MTREX, PRKAR1A, TCP1, TRMT1L, NGDN, CD2BP2, CHD2, ATXN2, ATRX, H1-5, UFL1, EEF1E1, MRPL38, DDX60L, ZC3HAV1, LARP4, DRG1, HERC2, COPS5, EIF3B, HSD17B10, IGF2BP1, U2AF1, PLOD1, RFC2, DKC1, MRPL23, P4HB, RBM27, DHX36, CNOT11, RFC3, RPL6, WDR46, ARID2, DDX54, RBM10, NFX1, HIRIP3, CCDC86, CCDC124, RPS21, C1orf35, DNAJA1, NCLN, CUL4B, MOGS, H1-3, KPNB1, KIF11, SGPL1, HNRNPA0, TOP1, RPL32, FTSJ3, NIP7, THUMPD1, ZNF768, FRG1, GLG1, TSLIG3B, CSE1L, WDR6, G3BP2, FBXO11, FAM120C, DNAJA3, RAVER1, CHD1, EIF2S1, SAMD1, RPL24, RPL18, RBM39, TRIM28, RPS29, YTHDF2, LRRC59, PPIB, MACROH2A1, RPL19, RPN1, POLR2B, CHD4, PLEC, CDC5L, PAK1IP1, RPL9, CDCA8, EIF3J, CCDC82, ATAD3A, KRT18, MRTO4, CEP170, NOP56, CAVIN1, FAU, TOE1, TRIM21, NSUN2, MPHOSPH10, EFTUD2, H1-0, RPL10A, CNOT1, LSM14B, OBI1, DHX9, DDX55, EPRS1, MRPL24, GIGYF2, CCT8, NAA40, ETF1, OTUD4, GPATCH4, LSM12, TRAM1, ELOC, MACROH2A2, PNPLA6, SRSF6, SNRPD2, RPS3, EXOSC4, ADAR, TBL2, MRPL22, DDX56, CCT2, RPL30, PWP1, RRBP1, PABPC4, H4C1, SRSF1, RSL24D1, NMNAT1, RPS19, NPM3, PPP1CA, STAU2, EIF4E2, SKIC8, ABCF2, SAP30BP, AP3D1, AP2M1, POLB, DDX23, VAPA, VCP, RPL22L1, RPL17, RPL23, NKRF, SRSF3, PTDSS1, MTCL1, BANF1, CNOT7, ENO1, TMPO, MPHOSPH6, RPL3, RPL37A, SF3B2, FTSJ1, EEF1D, CDK12, RPS15A, HNRNPK, INA, BTF3L4, XRCC1, SPOUT1, ACAP2, MYO1C, EIF3K, SF3B1, MAP4, MYH9, HEXIM1, PRMT1, PIK3AP1, MRPS27, ZNF469, RPL11, IBTK, RRS1, HNRNPUL1, ALDH1L1, LLPH, MYO1B, LARP1, NOP53, EIF4G3, CCT6A, ILF2, ZNF462, INTS9, TRIP4, FMNL3, RARS1, EIF4E, GPS1, CAPRIN1, FOCAD, IMP3, NONO, THRAP3, ZNF668, SND1, PRRC2A, RRP1, SPTBN1, RPL14, IFRD1, RIOX2, PSIP1, CBX5, ROS1, H1-2, POLR1E, UTP3, LUC7L2, CUL4A, NUMA1, SLTM, RPLP2, IFRD2, CKAP2, MSH6
